Paper: PMC7244511
Source: Rummagene, which extracts columns of genes from supplementary tables. Genes are given as human symbols even where the study used another organism, and not in the table's order.

Column: 42003_2020_982_MOESM6_ESM.xlsx-KSEA_results-Unnamed_1
Caption: differential myotube phosphoproteome study using IGF-1 in combination with LY or the Akt inhibitor MK-220**6**  Supplementary Data 6
Genes (12): AURKB, CAMK2A, CDK1, CDK5, CSNK2A1, GSK3A, GSK3B, MAP2K1, MAPK8, PDK1, PRKACA, PRRT2
